Gene lists read by software from the paper's tables and supplementary files (Rummagene). Names were converted to human gene symbols, whatever the organism studied; row order is not kept.

Genes (222): ABCA13, ABCG2, ACACA, ACVR1, AK3, ALDH1L1, ALDH3B1, ALG8, ALKBH5, ANK2, ANTXR2, AP1B1, ARHGAP20, ARHGAP26, ARMC3, ARPC4, ARRDC1, BABAM2, BAHCC1, BAIAP3, BCL11A, BCL7A, BICDL1, BMPER, BMPR1A, BRAT1, BRPF1, CACNA2D2, CAMK4, CBLL1, CCDC137, CDC25A, CEBPZ, CEBPZOS, CHKA, CHRNB1, CISH, CLEC16A, CLIP1, COG2, COG5, CORO1A, CRADD, CTNNA2, DAAM2, DDX55, DHX30, DNAH2, DNAJC5, DPH7, DUSP14, DUSP22, EEF2K, EFCAB13, EFEMP1, EHMT1, EIF2AK2, EIF2B1, EIF4G3, EIF4H, EIF5B, EMILIN1, ERBB4, EXOC2, FAM13B, FAT3, FGF11, FGF5, FMNL1, FOXQ1, FRMD3, GAB2, GALK2, GALNT1, GARRE1, GASK1A, GCN1, GKAP1, GNAO1, GNPTG, GPC5, GPHN, GPI, GRAP, HEMK1, HERC5, HERC6, HPCAL1, HYAL3, HYDIN, IFNLR1, IMP4, IRF4, KHDRBS2, KHK, KITLG, KLHL1, KMT2C, KMT5A, KMT5B, LAT2, LCLAT1, LRRTM4, LSM14A, LYRM9, MANEA, MAP2, MAP4, MAP7D1, MED21, MEPCE, MITF, MKRN2, MLXIP, MMRN2, MOCS1, MPPED1, MPPED2, MRPL41, MTMR14, MYCBP2, MYO1D, MYT1, NAA50, NCKAP5, NCOA1, NCOA7, NDRG1, NDUFAF7, NDUFS8, NKAIN2, NLGN2, NOL10, NPLOC4, NPR3, NR3C1, NSMCE2, OGG1, OPN3, OXLD1, PARD6G, PAX1, PBX3, PCED1A, PDZRN3, PLPP6, PNPLA7, PPP1R12B, PRDM8, PRKD3, PRKG1, PRND, PRNP, PRPSAP2, PTPRA, PTPRN2, PTPRT, RAB28, RAF1, RAPH1, RARS2, RBL1, REV1, RFC2, RILPL1, RIOK1, RNF217, RNF24, ROR1, RREB1, RXFP2, SACK1G, SDR42E1, SDR42E2, SETD5, SHMT1, SLA, SLAMF6, SLC25A28, SLC26A3, SLC41A3, SLC5A10, SLX1A, SORL1, SRRM1, SSR1, SULT6B1, TADA2A, TADA3, TASOR2, TCIRG1, TG, TGFBR1, THOC5, THRAP3, TM7SF3, TMED2, TMEM256, TNPO1, TSPAN10, UBA6, UBE2L6, UBE2T, UCKL1, UNC93B1, USF3, USP38, UVRAG, VMA22, VPS13B, VPS16, VWA3A, WARS2, WASHC5, WDR36, WDR64, ZBTB34, ZBTB43, ZMYND19, ZNF207, ZNF512B, ZXDC
Column: 12864_2026_13176_MOESM1_ESM.xlsx-Table_S11-Table_S11_Shared_genes_detected_by_Fst_and_LFMM_methods_in_CL1_and_CL2

Genes (59): ALG1, AP1B1, APOBEC4, ARRDC1, ASCC2, BPI, C2CD4D, CACNB3, CAMK4, CC2D2A, CCNE2, CCT8L2, CHEK2, CHST13, CLEC16A, CLIP1, DSG1, DSG4, EEF1D, EEF2KMT, FBXL5, GFUS, HSCB, INTS8, KIAA1755, KLHL24, KLHL6, LARGE1, LINGO4, LMX1B, MAP4, MED13L, MITF, MKRN2, NAGPA, NEFH, NF2, PLEKHB2, PREX1, PSMG2, PTPN2, PTPRN, RAF1, RBM6, RORC, SEC14L5, SEH1L, SEL1L3, SPATA1, TDRKH, THEM5, THOC5, TIGD5, TP53INP1, TTC28, TTLL4, USP46, WNK1, ZMAT5
Column: 12864_2026_13176_MOESM1_ESM.xlsx-Table_S15-Table_S15_Shared_genes_detected_by_FST_and_θπ_Ratio_methods_in_G-high_and_G-low

Genes (112): ANO9, APBA3, ARRDC1, AVPI1, B3GNT4, BPI, BRD8, CACTIN, CATSPERB, CBX7, CC2D2A, CCDC150, CDC23, CEBPB, CEP57L1, CERT1, CHML, CKAP5, CNOT6L, COG5, DDX28, DPEP2, DPEP3, DUS2, EHMT1, ESRP2, FAF1, FAM221A, FBXL5, FGF5, FH, GALNT1, GFRA3, GPR22, HECW2, HMGCR, HRAS, IFITM5, IL7, KIAA1755, KIF20A, KMO, LATS2, LBP, LCAT, LIMCH1, LMNTD2, LRP4, LRRC43, LRRC56, MARVELD1, MED21, METTL18, MGME1, MICU2, MLXIP, MRPL42, MRPL54, NEB, NFATC3, NUDT4, NUP93, OPN3, ORC5, PAX1, PCDHB16, PCDHB7, PGGHG, PHOX2B, PHRF1, PI4K2A, PIP5K1C, PKP3, PLA2G15, PNPLA7, POLK, PRDM8, PRMT7, PSKH1, PSMB10, PTDSS2, RASSF7, RIF1, RNH1, SCYL3, SEL1L3, SESN1, SFRP5, SIGIRR, SLC12A4, SLC34A2, SLC7A6, SLC7A6OS, SMPD3, SNX5, SRD5A2, STK31, TAB2, TANGO6, TC2N, TJP3, TM7SF3, TNFAIP6, TTC28, UBE2N, UBE2V1, WDR64, XPO4, ZDHHC20, ZEB1, ZFYVE27, ZMYND19
Column: 12864_2026_13176_MOESM1_ESM.xlsx-Table_S19-Table_S19_Shared_genes_detected_by_FST_and_θπ_Ratio_methods_in_G-arid_and_G-humid

Genes (49): AK3, APOOL, ATP9B, BCLAF1, CAMK4, CDC25A, CDC37L1, CEBPZ, CEBPZOS, CKAP5, CLEC16A, DSCAM, EIF2AK2, EXT1, FIP1L1, GPATCH11, GPC5, GRIFIN, HEATR5B, IL7, KRT18, KRT4, KRT78, KRT79, KRT8, LARP1B, LFNG, LIMCH1, LNX1, LYRM9, MKRN2, MTFR2, MYCN, NDUFAF7, NOL10, PBX3, PGM5, PRKD3, RAF1, RCL1, SCFD2, SLC25A46, SULT6B1, TGFBR1, TTYH3, UCHL1, VPS13B, WARS2, WWP2
Column: 12864_2026_13176_MOESM1_ESM.xlsx-Table_S23-Table_S23_Shared_genes_detected_by_FST_and_θπ_Ratio_methods_in_G-hot_and_G-cold

Paper: PMC13670611
